Paper: PMC9841168
Gene lists read by software from the paper's tables and supplementary files (Rummagene). Names were converted to human gene symbols, whatever the organism studied; row order is not kept.

Column: main.nxml--Primer
Caption: staining. Relative gene expressions were quantitatively analyzed via qPCR. The primers are listed in **Table 1**  Primers used for qPCRCOL2A1SOX9PPARGADIPOQRUNX2SP7COL1A1COL3A1HOXB9NOD2CDH13ADAMTS3PLXNA4GAPDH
Genes (14): NOD2, ADAMTS3, COL3A1, SP7, SOX9, PPARG, PLXNA4, HOXB9, COL2A1, RUNX2, COL1A1, GAPDH, CDH13, ADIPOQ
